Paper: PMC7484759
Source: Rummagene, which extracts columns of genes from supplementary tables. Genes are given as human symbols even where the study used another organism, and not in the table's order.

Column: 41419_2020_2923_MOESM9_ESM.docx-0-Unnamed_6
Caption: as bait under non-denaturating conditions. Besides NOXA, two E3 Ub ligases, namely CHIP26 and RBX**1**  Supplementary Table 1
Genes (135): ACBD3, AGTRAP, AK2, ALDH3A2, ANP32B, ANP32E, APEX1, ARF4, ARL8B, ATP11C, ATP1A1, ATP1B1, ATP1B3, ATP2B1, ATP2B4, ATP6V1G1, BCAP31, BSG, BTF3, BTF3L4, CCDC124, CD99, CDC50A, CKAP4, CNP, COA6, COPB2, COX17, COX4I1, COX5A, COX7A2, COX7C, CPNE3, CSE1L, DCD, DDOST, DNAJC5, DNAJC7, DNAJC8, DSG2, EIF5B, EPB41L2, EPB41L3, ERO1A, ESYT1, ETFA, FKBP3, GDI2, GNAI3, GNAS, GNB1, GNG12, HACD3, HIGD1A, HLA-B, HMGN1, HMGN4, HYPK, IGF2R, JUP, KLRG2, KPNA2, LMAN1, LRRC59, MDH1, MT-CO2, MTPN, NDUFB11, NUDT21, P4HB, PDIA6, PEBP1, PGRMC1, PHB1, PITPNB, PMAIP1, PPA1, PRDX4, PRDX6, PRKCSH, PSMC5, RAB10, RAB14, RAB2A, RAB35, RAB5A, RAB7A, RAB9A, RALA, RBX1, RHOA, RIOK1, RP2, RPN2, RRAS2, SCAMP3, SEC22B, SFXN1, SLC12A2, SLC16A1, SLC1A3, SLC1A5, SLC3A2, SLC7A1, SLC7A5, SNAP23, SNRNP27, SNX2, SRPRB, STMN2, STOML2, STT3A, STT3B, STUB1, STX12, STX4, STX7, STXBP3, TALDO1, TBC1D10B, TBL2, TFRC, TMED10, TMED2, TMED9, TMX1, TPD52L2, TXNDC5, VAMP7, VAPA, VPS35, YARS1, ZMPSTE24, ZNF593, ZRANB2
